Paper: PMC8496236
Source: Rummagene, which extracts columns of genes from supplementary tables. Genes are given as human symbols even where the study used another organism, and not in the table's order.

Column: jkab113.nxml--Gene
Caption: of 254 genes exhibited significant changes in the profile associated with the previous effects. **Table 2**  P-value (P) and false discovery rate-adjusted P-value (FDR) of genes that presented at least one significant interaction or main effect of weaning, maternal immune activation at P-value <5.0E-05 and |log2(fold change between pig groups)|>2.0SymbolPYURFEIF1AYEIF2S3YGH1DDX3YVHZCGAOTX2SIX1RGS16IGHGCHRNA2NTSAHNAK2CALB1PCP4FOXB1DLK1KRT8NEXNLHBZFYCD5LLHX9POMCACP7ISM1FAM83BPOU1F1NTNG1
Genes (28): POU1F1 DLK1 AHNAK2 SACK1B SIX1 CALB1 NTS EIF1AY CD5L KRT8 DDX3Y GH1 CHRNA2 PCP4 ISM1 OTX2 PYURF CGA ACP7 FOXB1 DUSP23 POMC NTNG1 NEXN RGS16 ZFY LHX9 LHB
